Gene lists read by software from the paper's tables and supplementary files (Rummagene). Names were converted to human gene symbols, whatever the organism studied; row order is not kept.

Genes (8): IL6R, IL6, ARG1, MT-CO2, CD47, LILRB2, STAT3, CSF1R
Column: CTM2-16-e70582-s002.docx-2-Table_S4_Clinical_Trials_of_ICIs_Combined_with_Drugs_Targeting_Neutrophil_Activation

Paper: PMC12771606
